Paper: PMC10690805
Gene lists read by software from the paper's tables and supplementary files (Rummagene). Names were converted to human gene symbols, whatever the organism studied; row order is not kept.

Column: Table_1.docx-0-Marker
Caption: Click here for additional data file
Genes (22): CD14 CD19 CD24 CD27 CD28 CD38 CD4 CD44 CD5 CD69 CD80 CD86 CEACAM8 FOXP3 GATA3 IL10 IL7R ITGAE MRC1 NCAM1 PTPRC SELL
